Paper: PMC7904719
Source: Rummagene, which extracts columns of genes from supplementary tables. Genes are given as human symbols even where the study used another organism, and not in the table's order.

Column: 18_2020_3620_MOESM1_ESM.xlsx-list_of_DEPs_in_car_sel-Supplementary_Table_1
Caption: Supplementary Table 1: List of quantified proteins in the LC–MS/MS nuclear proteome profiling of both forward and reverse experiments of MLS402 cells treated with either selinexor, carfilzomib, or a combination of both. Differentially expressed proteins (DEPs) identified in the combination are also shown in a separate worksheet, with the corresponding H/L ratios in single-drug treatments. NM = not measured. Hits in blue are those meeting the threshold criteria (ratio H/L > 2 and < 0.5) only in the drug combination
Genes (57): SERPINE1 SDC1 ABHD3 LTV1 AKAP12 SCD RRM2 ALDH2 SKP2 UBR4 ARHGAP29 INCENP BYSL SRXN1 MAP1B SELENOS CCNA2 IFRD1 KIF20A ATF7IP FADS2 KDM2A HSPA6 HSPA1A GDF15 GNL2 LIG1 CKS2 GNL3L RBIS MCL1 THBS1 ZNF593 IL6 USP33 SELENOK MMP3 SCNM1 MMP1 IFI27 CXCL8 ZFAND5 DNAJB1 NRIP3 GTPBP4 RND3 SLC44A2 ABHD4 GGA2 RRAD LLPH PLAAT3 SQSTM1 HERPUD1 DNAJC15 ITPRIP TNC

Column: 18_2020_3620_MOESM1_ESM.xlsx-list_of_DEPs_in_car_sel-Unnamed_5
Genes (50): MAP1B SELENOS TNC IFI27 SDC1 SLC44A2 MMP1 CCNA2 SCNM1 RRM2 SCD KDM2A HSPA6 SQSTM1 IL6 GGA2 SELENOK CKS2 LTV1 ZNF593 RND3 DNAJB1 ALDH2 DNAJC15 RRAD SERPINE1 PLAAT3 ATF7IP ABHD4 KIF20A LLPH MCL1 USP33 FADS2 SRXN1 UBR4 MMP3 GTPBP4 SKP2 AKAP12 THBS1 HSPA1A ARHGAP29 INCENP NRIP3 GNL2 BYSL GNL3L LIG1 HERPUD1

Column: 18_2020_3620_MOESM1_ESM.xlsx-list_of_DEPs_in_car_sel-Unnamed_9
Genes (45): LLPH GDF15 MAP1B INCENP ZNF593 TNC HSPA6 GTPBP4 DNAJC15 RRM2 GNL2 ITPRIP KIF20A AKAP12 SDC1 SERPINE1 SRXN1 SCD ALDH2 IFRD1 ATF7IP SELENOS RBIS MCL1 KDM2A HSPA1A FADS2 GNL3L USP33 GGA2 SQSTM1 LTV1 SELENOK RND3 SCNM1 MMP3 CKS2 BYSL DNAJB1 ARHGAP29 UBR4 CCNA2 MMP1 LIG1 SKP2
